Source: Rummagene, which extracts columns of genes from supplementary tables. Genes are given as human symbols even where the study used another organism, and not in the table's order.

Genes (22): KCNE3, S100A12, S100A8, KLRC4, TLR4, IL18RAP, TSPAN16, TFCP2, SLAMF7, HNRNPF, AQP9, TNFRSF10C, NCF4, CLEC4E, CASP5, TNFAIP6, CXCR2, CD79B, TMC8, CD3D, RPL28, SPIB
Column: 1472-6890-14-22-S1.xlsx-Sheet3-HUGO; 1472-6890-14-22.nxml--Unnamed_0
Caption: The manufacture of commercial GES RT-qPCR assay plates is described elsewhere [**1**]  Additional file 1: Table S1MIQE data for the 23 genes used to generate the GES  Click here for file

Paper: PMC4030268
